Source: Rummagene, which extracts columns of genes from supplementary tables. Genes are given as human symbols even where the study used another organism, and not in the table's order.

Genes (849): ABHD17A, ABLIM2, ABR, ACKR3, ACSS3, ACTA1, ADAM33, ADAMTS15, ADAMTSL2, ADCY1, ADCY4, ADD3, ADGRA2, ADGRB1, ADGRD2, ADGRG1, ADIRF, ADM, ADORA2A, ADPRHL1, AFF3, AGAP3, AJM1, AKAP8, ALDH1A2, ALDH1A3, ALKAL1, ALOX12, ALOX15, ALX1, ALX3, ALX4, AMDHD2, AMER2, AMN, AMZ1, ANAPC16, ANGPTL2, ANKRD11, ANKRD33B, ANKRD63, ANKRD65, ANO9, ANXA2R, APBA2, APBB1, APCDD1, APCDD1L, AQP1, AQP5, ARHGAP9, ARK2C, ARSI, ASCC1, ASCL2, ASS1, ATOH1, ATP2B2, ATP8B1, AXIN2, BAHCC1, BAIAP3, BARHL1, BARX1, BAZ2B, BCAR1, BCAT1, BCL6B, BEAN1, BEGAIN, BHLHA9, BHLHE23, BMP4, BNC1, BRD9, BRSK2, BSG, BTBD17, C14orf180, C17orf107, C1QL1, C1orf94, CABLES1, CACNA1E, CACNA2D3, CACNG8, CALCA, CAMKK1, CARD9, CATSPERZ, CAVIN3, CCBE1, CCDC88B, CCK, CD248, CD72, CDC42BPA, CDH15, CDH3, CDX2, CEBPA, CELF2, CELF4, CERKL, CGB7, CGB8, CH25H, CHAT, CHRD, CHRM1, CHRNA4, CHRNB1, CHRNB4, CHRND, CIDEA, CKM, CLDN10, CLDN11, CLDN7, CLDN9, CLIC3, CLIC6, CLU, CNNM2, CNTFR, CNTN2, COBL, COL12A1, COL16A1, COL18A1, COL1A1, COL24A1, COL4A1, COL4A2, COL9A3, COLEC11, COMP, COQ8A, CORO2B, CORO6, CORT, COXFA4L2, CPEB1, CPNE7, CPZ, CRABP1, CRABP2, CRACR2B, CRIP1, CRIP2, CRIPTO, CRLF1, CRYBA2, CRYBG1, CSMD2, CXCL12, CXCL14, CYB5B, CYGB, CYP1B1, CYP24A1, CYP26A1, CYP26B1, DAXX, DCHS2, DDN, DDR1, DENND1C, DENND2A, DIO3, DIP2C, DLK1, DLX1, DLX3, DLX4, DLX5, DLX6, DMKN, DMRT2, DMRT3, DMRTA2, DMTN, DNAAF5, DNAJC22, DNASE1L2, DNLZ, DOC2A, DOC2B, DOK1, DOK7, DPP7, DPPA4, DRD4, DSCAML1, DSP, DUOX1, DUOX2, DUOXA1, DUOXA2, DUSP2, EBF1, EBF4, ECEL1, EDN2, EFCC1, EFNA1, EGFLAM, EGR3, EID3, EIF4E1B, ELAVL4, ELN, EN1, EN2, EOMES, EPAS1, EPB41L4A, EPHA8, EPHX3, EPS8L2, ERF, ESAM, ESPN, ESRP1, ESRP2, ESRRG, ESYT3, ETV7, EVA1B, EVA1C, EVX1, EVX2, EZR, FAAP20, FABP5, FAM110C, FAM13A, FAM174C, FAM181A, FASTK, FBLIM1, FBXL16, FERD3L, FEV, FEZF2, FFAR4, FGF17, FGF19, FGF4, FGF8, FGFR3, FLI1, FLNC, FNDC11, FOXA2, FOXB2, FOXE1, FOXF1, FOXF2, FOXI2, FOXL1, FUT4, FXYD5, FZD10, FZD2, GAD2, GAK, GAL, GALNT9, GATA2, GATA3, GATA5, GATB, GBX2, GCM2, GCNT2, GDF7, GDNF, GFAP, GFI1, GGN, GHSR, GIPR, GJB2, GLB1L3, GLDC, GLI2, GLI3, GNG13, GPER1, GPR146, GPRC5C, GPT, GRAMD1B, GRB7, GREM1, GRHL2, GRID1, GRIK3, GRIN2C, GSC, GSC2, GSE1, GSN, GUCY2D, H1-1, H1-3, H2BC10, H2BC18, H3C11, H4C13, HAND2, HCK, HELT, HES2, HES3, HES5, HHEX, HIC1, HLF, HLX, HMX1, HMX2, HMX3, HNF1B, HNF4G, HOXA1, HOXA10, HOXA10-HOXA9, HOXA4, HOXA9, HOXB1, HOXB2, HOXB3, HOXB4, HOXB5, HOXB6, HOXC4, HOXC5, HOXC6, HOXC9, HOXD1, HOXD11, HOXD3, HOXD4, HOXD9, HPN, HPSE2, HR, HRAS, HRCT1, HRK, HS3ST6, HSD17B1, HSF4, HSPA2, HTR1A, ICAM1, ICAM4, ICAM5, IFFO1, IFNL4, IGF2BP2, IGF2BP3, IHH, IL11RA, INF2, INHBB, INSRR, IRS1, IRX4, IRX5, ISL2, ISLR2, ITGA5, ITIH5, IZUMO4, JMJD8, JPH3, JPH4, KANK3, KCNA4, KCNG3, KCNH2, KCNIP3, KCNJ12, KCNK17, KCNN3, KCNQ4, KCTD1, KDM2A, KIAA1217, KIF12, KIRREL1, KL, KLHL21, KLK4, KRT19, KRT7, KRTAP10-10, KRTAP10-12, KRTAP10-6, L1TD1, LAMP5, LAYN, LBX1, LBX2, LEFTY2, LFNG, LHX1, LHX2, LHX3, LHX5, LHX6, LHX8, LHX9, LIMD2, LINGO1, LLGL2, LMO3, LMO7, LMTK1, LMX1A, LMX1B, LOXL3, LPIN2, LRBA, LRFN4, LRFN5, LRRC10B, LRRC26, LRRC34, LRRC38, LRRC4, LRTM2, LTK, LVRN, MAB21L2, MAFB, MAL, MBP, MCHR1, MCOLN3, MDFI, MED16, MEGF11, MEIS1, MEIS2, MEOX2, MFSD6L, MKLN1, MLC1, MLNR, MMP15, MMP2, MNX1, MOB2, MOB3A, MOGAT3, MRGPRF, MSC, MSX1, MT1G, MT1H, MTA3, MVB12B, MXRA8, MYO10, MYO15B, MYOD1, MYRIP, NAGS, NAT16, NAV2, NBEA, NDNF, NECTIN3, NEFM, NES, NEU4, NEUROD1, NEUROG1, NEUROG3, NFAM1, NGEF, NHSL1, NKAIN4, NKX1-2, NKX2-3, NKX2-5, NKX2-6, NKX2-8, NKX3-1, NKX3-2, NKX6-2, NMRK2, NNAT, NODAL, NOL3, NOTO, NOTUM, NPAS2, NPM2, NPR1, NR4A2, NR5A1, NR5A2, NRN1, NSD1, NTRK1, NXNL2, ONECUT1, OSR1, OTOP1, OTP, OTX1, OTX2, OVOL1, OVOL2, P2RX5, PACSIN1, PAPLN, PAX1, PAX2, PAX3, PAX5, PAX6, PCBP3, PCDH17, PCDHA1, PCDHA12, PCDHA13, PCDHA3, PCDHA5, PCDHA6, PCDHA7, PCDHA8, PCDHA9, PCDHB12, PCDHB13, PCDHB15, PCDHB3, PCDHB4, PCDHB6, PCDHGA11, PCDHGA12, PCDHGA2, PCDHGA3, PCDHGA5, PCDHGA6, PCDHGA7, PCDHGA8, PCDHGA9, PCDHGB3, PCDHGB4, PCDHGB5, PCDHGB6, PCDHGB7, PCSK9, PDE10A, PDE4A, PDGFA, PDGFRA, PDZD7, PEAR1, PEPD, PHACTR3, PHOX2A, PHOX2B, PIEZO2, PIGZ, PIP5KL1, PITX1, PITX2, PIWIL4, PKNOX2, PLD6, PLEC, PLEKHA2, PLEKHA6, PLEKHD1, PLEKHF1, PLEKHG3, PLEKHJ1, PLPP4, PMAIP1, PMEPA1, PNPLA2, PODN, PODXL, POR, POU3F1, POU5F1, PPP1R1B, PPP2R1B, PRAC2, PRDM12, PRDM14, PRDM8, PRKCZ, PROX1, PRPH, PRR15, PRR18, PRR35, PRRX2, PRSS36, PRTG, PTF1A, PTGDR, PTGDS, PTGR3, PTK2B, PTPRN2, PTTG1IP, PYDC1, PYY, RAB26, RADIL, RAET1L, RAPGEF1, RARRES2, RASA3, RASGEF1C, RASGRF2, RASGRP2, RASL10A, RASSF10, RAX, RBM20, RCN1, REC8, REXO1, RFLNA, RFX4, RGL3, RGMA, RGS14, RGS9BP, RHBDL1, RHOD, RIMBP2, RIPK4, RIPPLY3, RNF207, RNF39, RNF44, RNH1, ROBO3, RPP25, RPS7, RRBP1, RTP5, RUNX3, S100A10, SALL1, SALL3, SAMD11, SARDH, SCGB3A1, SCUBE3, SDK1, SECTM1, SEMA6D, SEMA7A, SEPTIN10, SEPTIN9, SFMBT2, SFRP1, SFRP2, SFXN3, SH2D3A, SH3BP4, SHH, SHISA3, SHISA7, SHISA8, SHISA9, SIAH3, SIGIRR, SIM1, SIM2, SIRPA, SIX2, SIX3, SKOR1, SLC16A11, SLC17A7, SLC18A3, SLC19A1, SLC22A31, SLC24A4, SLC25A25, SLC26A5, SLC30A2, SLC32A1, SLC35D3, SLC38A1, SLC4A11, SLC5A5, SLC6A3, SLC6A4, SLC6A5, SLC6A9, SLC9A3, SLFN12L, SLFN13, SLIT1, SLIT3, SMAD7, SMIM1, SMIM24, SMOC2, SNAI1, SNAI3, SNAPC2, SNCB, SNTG2, SORBS3, SOWAHA, SOWAHC, SOX14, SOX18, SOX7, SOX8, SP5, SP6, SPMIP6, SPNS2, SPOCK2, SPON1, SPON2, SRCIN1, SRMS, SSBP2, SSC5D, ST14, ST6GALNAC2, ST8SIA2, ST8SIA4, ST8SIA5, STARD13, STAT5A, SYNGR3, SYNJ2, SYNPO, SYT15, SYT17, SYT6, TACC2, TACSTD2, TAGLN3, TAL1, TAMALIN, TAPBPL, TBC1D9B, TBR1, TBX1, TBX15, TBX18, TBX2, TBX4, TBX5, TBXT, TCEA3, TCF15, TCF4, TCF7, TCF7L1, TENM3, TESK2, TESMIN, TFAP2A, TFAP2C, TGFBR3L, THBD, THTPA, TIGD3, TIMP2, TLCD3B, TLE3, TLX1, TLX2, TLX3, TMEM102, TMEM132C, TMEM176A, TMEM176B, TMEM200C, TMEM215, TMEM37, TMPRSS2, TNK2, TOR4A, TP73, TPCN1, TPPP3, TRADD, TRH, TRHDE, TRIL, TRIM72, TRPM2, TRPS1, TSPEAR, TSSK6, TTC34, TTLL10, TUBA1C, TWIST2, UBC, UBE2I, UCP1, USP3, UTF1, VENTX, VMO1, VSIG2, VWA1, WFDC2, WFIKKN1, WFIKKN2, WNK4, WNT1, WNT10A, WNT10B, WNT3, WNT3A, WNT5A, WNT5B, WNT6, WNT7B, WT1, ZAR1, ZBTB18, ZFHX3, ZFP42, ZFP64, ZFYVE28, ZIC1, ZIC4, ZIC5, ZMAT4, ZNF217, ZNF532, ZNF570, ZNF574, ZNF875, ZSCAN10
Column: 40478_2025_2173_MOESM9_ESM.xlsx-Supplementary_Table_3g-Unnamed_1

Genes (866): ABLIM2, ABR, ABTB3, ACAP3, ACBD7, ACKR3, ACP4, ACSS3, ACTA1, ACTC1, ACTR3C, ACVRL1, ADAMTS13, ADAMTS15, ADAMTSL2, ADCY4, ADCY8, ADGRA2, ADGRD2, ADGRG1, ADM, ADM2, ADORA2A, ADPRHL1, ADRA2A, ADSS1, AEBP1, AHRR, AIRE, AJAP1, AKNA, AKT2, ALDH1A3, ALDH3B1, ALOX12, ALX1, ALX3, AMER2, AMN, AMOTL1, AMPD3, ANGPTL2, ANHX, ANK1, ANKRD11, ANKRD30B, ANKRD63, ANKRD65, ANO9, AOPEP, APBA2, APBB1, APBB1IP, AQP1, AQP3, AQP5, ARHGAP10, ARHGAP44, ARHGAP8, ARHGAP9, ARID5A, ARL9, ASS1, ASTN2, ATP10A, ATP2B2, ATP8B1, ATXN7L1, B3GALT5, BAIAP3, BARX1, BCAR1, BCAT1, BCL2L11, BCL6B, BCO1, BEAN1, BHLHA9, BIN1, BMP2, BMP3, BMP8A, BRINP1, BRSK2, C13orf42, C14orf180, C17orf107, C17orf67, C1QL4, C3orf70, CA14, CABP1, CACNA1B, CACNG6, CALHM2, CAMKK1, CARD9, CATSPERZ, CAVIN1, CAVIN3, CBLN4, CCBE1, CCDC166, CCDC88B, CD151, CD248, CD7, CD72, CD8A, CD8B, CD9, CD93, CDH11, CDH3, CDKN2A, CDX1, CDX2, CEBPA, CELF2, CELSR3, CFAP276, CGAS, CGB7, CGB8, CHD7, CHD9, CHL1, CHRM1, CHRNA4, CHRNB1, CHRNB4, CIDEA, CIRBP, CKM, CLDN10, CLDN23, CLDN6, CLDN7, CLDN9, CLEC14A, CLIC3, CMKLR2, CNGA3, CNTN2, CNTN4, CNTNAP2, COCH, COL16A1, COL18A1, COL1A2, COL24A1, COL9A3, COLEC11, CORO2B, COXFA4L2, CPEB1, CPNE5, CPNE7, CPSF4L, CPT1A, CPT1C, CPXM1, CPXM2, CRABP2, CRACR2B, CRHBP, CRIP1, CRIPTO, CRTC1, CRYAB, CRYBA2, CRYBG1, CSDC2, CSMD1, CSMD2, CTDSP1, CXCL12, CYBA, CYGB, CYP1B1, CYP26B1, CYP26C1, CYTH1, DAB2IP, DAO, DCC, DCDC2, DCHS2, DDN, DGKE, DIP2C, DIPK1B, DIXDC1, DLX3, DMPK, DMRT1, DMRT2, DMRT3, DMRTA2, DMTN, DNAAF5, DNAJB5, DNLZ, DOC2A, DOK1, DOK4, DPP4, DPP7, DRAXIN, DRD1, DRD4, DSC3, DSCAML1, DTNA, DTX2, DUOX1, DUOX2, DUOXA1, DUOXA2, DUSP2, EBF4, ECEL1, ECRG4, EFNA1, EGFLAM, EGR3, ELAPOR1, ELAVL2, ELN, EN1, ENTPD2, EPHA6, EPS8L2, ESAM, ESPN, ESR2, ESRP1, ESRP2, ESRRG, ESYT3, ETV7, EVA1C, EVX1, EXD3, F2R, FAAH, FAM13A, FAM163A, FAM181A, FBLIM1, FBP1, FBXL16, FERD3L, FEZF1, FGF10, FGF17, FGF20, FGF8, FHIP1A, FLNC, FOSL1, FOXA2, FOXB2, FOXD3, FOXD4L1, FOXF2, FOXH1, FOXI2, FOXJ1, FOXL1, FOXO3, FOXP1, FRZB, FUT1, FUT4, FZD10, FZD9, GABRA1, GABRA5, GABRB2, GAD2, GALNT3, GALNT6, GALNT9, GAP43, GAS6, GAS7, GASK1B, GATA5, GATB, GATM, GCNT2, GFRA2, GGN, GGT5, GIMAP8, GIPC2, GJB2, GJC2, GLB1L3, GLI2, GLIPR2, GLTPD2, GNG2, GP5, GPER1, GPR146, GPR25, GPR6, GPRC5C, GPT, GPX7, GRAMD1B, GRB10, GRB7, GREB1, GRHL3, GRIK3, GRIK4, GRIN2D, GRM7, GSC, GSN, GSX2, GUCY2D, H1-1, H1-3, H2AC14, H2BC10, H2BC14, H3C11, H3C12, H3C6, H4C13, H4C6, HAND2, HCN1, HES3, HEY2, HHEX, HLA-F, HLF, HLX, HNF1B, HNF4G, HOXA10, HOXA10-HOXA9, HOXA6, HOXB5, HOXC5, HPDL, HPN, HRH2, HS3ST1, HS3ST3A1, HSF4, HTR1A, HTR1B, IFFO1, IFNL4, IGFBP6, IGFBP7, IGSF9B, IL11RA, IL17REL, INPP5F, INSRR, IRF5, IRS1, IRX4, ITPKA, ITPR3, ITPRIPL2, JAG2, JMJD8, KALRN, KATNIP, KAZALD1, KCNA4, KCNC1, KCNG3, KCNH2, KCNH3, KCNIP2, KCNIP3, KCNK17, KCNK4, KCNQ4, KCNQ5, KCP, KCTD1, KHDRBS2, KIF5C, KIRREL1, KIRREL3, KLHL29, KRT19, KRT86, KRTAP10-12, L1TD1, LARGE2, LAYN, LBX1, LBX2, LCN8, LEF1, LEFTY2, LFNG, LGALS3BP, LHX2, LHX5, LHX6, LHX8, LHX9, LIMD2, LIME1, LIMK1, LLGL2, LMO7, LMX1A, LMX1B, LOXL3, LRATD2, LRCOL1, LRRC10B, LRRC34, LRRC38, LRRC61, LRRN1, LRTM2, LSP1, LTBP1, LTC4S, LTK, LVRN, LY75, LY75-CD302, MAD2L2, MAEA, MAGI2, MAL, MAP1A, MAPK13, MAST4, MATN4, MBP, MCF2L, MCHR1, MCOLN3, MCTP2, MDFI, MED16, MEDAG, MEGF11, MEGF6, MEIS1, MEIS3, MEOX1, MEOX2, MFAP2, MFNG, MFSD6L, MGARP, MKLN1, MLC1, MLNR, MMP2, MOB2, MOCOS, MRGPRF, MT1A, MT1E, MT1G, MT1H, MT1M, MTA3, MXRA8, MYD88, MYO15B, MYO18A, NAV1, NAV2, NBEA, NBL1, NCAM2, NEDD4L, NEFH, NEURL1, NEUROG1, NFAM1, NFATC1, NFE2L3, NGEF, NHERF1, NHSL1, NKAIN4, NKX2-2, NKX2-3, NKX2-5, NKX2-6, NKX2-8, NKX3-1, NKX3-2, NKX6-2, NOD2, NODAL, NOTCH1, NPAS2, NPM2, NPNT, NR4A2, NRG3, NRN1, NRXN3, NSMF, NT5C1A, NTM, NTN1, NTN3, NTRK1, NXNL2, NXPH2, OPCML, OPLAH, OSBPL9, OTX2, OVOL1, OXTR, P2RX5, PACSIN1, PAK6, PAQR6, PAX3, PAX5, PAX6, PAX8, PCBP3, PCDH20, PCDHA1, PCDHA10, PCDHA11, PCDHA12, PCDHA13, PCDHA2, PCDHA3, PCDHA5, PCDHA6, PCDHA7, PCDHA8, PCDHA9, PCDHB12, PCDHB15, PCDHB2, PCDHB3, PCDHB4, PCDHB5, PCDHB6, PCDHB7, PCDHGA10, PCDHGA11, PCDHGA12, PCDHGA2, PCDHGA5, PCDHGA6, PCDHGA7, PCDHGA8, PCDHGA9, PCDHGB1, PCDHGB2, PCDHGB3, PCDHGB4, PCDHGB5, PCDHGB6, PCDHGB7, PCDHGC3, PCDHGC4, PCDHGC5, PDGFB, PDGFRA, PDGFRB, PDLIM2, PDLIM4, PDZD7, PEAR1, PEPD, PFN3, PGF, PGGHG, PHF19, PHLDB2, PHOX2B, PHYHD1, PIEZO2, PIGZ, PIP5KL1, PISD, PITX1, PITX3, PIWIL4, PLA2G6, PLAGL1, PLAU, PLCB4, PLEC, PLEKHA2, PLEKHF1, PLEKHG5, PLK5, PLLP, PMEPA1, PNMA8B, PODN, PODNL1, POR, PPFIBP2, PPP1R12C, PPP1R16B, PPP1R1B, PPP2R1B, PRAC1, PRAC2, PRCD, PRDM12, PRDM14, PRDM8, PRKCH, PRKCZ, PRPH, PRR15, PRR18, PRR35, PRRX2, PSME3IP1, PTCH1, PTGDR, PTGDS, PTGER1, PTGER4, PTGR3, PTK2B, PTPRE, PTPRN2, PTRH1, PTTG1IP, PXYLP1, PYY, QRFP, RAB26, RAB37, RADIL, RAET1L, RAMP1, RAP1GAP, RARG, RARRES2, RASA3, RASGEF1C, RASGRP2, RASIP1, RAX, RBFOX1, RBM38, RBM47, RBP1, RBPJL, RCN1, REC8, REXO1, RFX4, RGS10, RGS12, RGS14, RGS20, RGS3, RHBDL3, RHOD, RHPN2, RIMBP2, RIN1, RIPK4, RIPOR3, RIPPLY3, RNF112, RNF207, RNF216, RNF39, RPP25, RPS13, RPS7, RRAGD, RRBP1, RSPH6A, RTKN, RTN4R, RTP5, RUNX1T1, S100A10, SACK1B, SACK1E, SARDH, SATB2, SBNO2, SCAND3, SCGB3A1, SDK1, SEC14L4, SECTM1, SEMA6C, SEPTIN10, SEPTIN9, SET, SFMBT2, SFRP1, SFRP2, SFXN3, SGPP2, SH2B3, SH3TC1, SHANK1, SHH, SHISA3, SIAH3, SIM2, SIX2, SIX3, SKOR2, SLC16A11, SLC16A8, SLC17A7, SLC19A1, SLC25A10, SLC26A5, SLC29A1, SLC35D3, SLC38A1, SLC43A3, SLC4A11, SLC4A8, SLC67A1, SLC6A4, SLC6A9, SNAI1, SNTG1, SNTG2, SORBS3, SORCS1, SOWAHA, SOWAHB, SOWAHC, SOX14, SOX7, SP5, SP6, SP9, SPHKAP, SPMIP6, SPOCK2, SPON2, SPRY4, SPTBN1, SRCIN1, SRL, SSC5D, SSH3, ST14, ST6GAL1, ST6GALNAC2, ST8SIA4, STAC2, STARD13, SYNJ2, SYNPO, SYT6, TACSTD2, TAGLN3, TAL1, TAPBPL, TAS1R3, TBC1D24, TBL3, TBR1, TBX1, TBX18, TBX2, TBX3, TBX4, TBX5, TBXT, TCEA3, TCF4, TCF7, TEF, TENM3, TENT5A, TENT5B, TESMIN, TFAP2A, TFAP2E, THBD, THBS2, THTPA, TLCD3B, TLX1, TLX2, TLX3, TMC2, TMC4, TMC6, TMEM132C, TMEM132D, TMEM176A, TMEM176B, TMEM200B, TMEM37, TNFRSF10A, TNFRSF11A, TNFRSF18, TNK2, TOLLIP, TPPP3, TRH, TRHDE, TRIL, TRIM58, TSPAN32, TSPEAR, TSSK6, TTC34, TTLL10, TTYH3, TUBA1C, TUBA8, TUSC1, TWIST2, UAP1L1, UCP1, UGT8, UNCX, UQCC4, VENTX, VSX1, VWA1, VWC2, VWDE, WFIKKN2, WNK2, WNK4, WNT1, WNT10A, WNT10B, WNT3, WNT5A, WNT5B, WNT6, WT1, XKR6, ZAR1, ZCCHC24, ZFP42, ZFP64, ZFPM2, ZFYVE28, ZIC4, ZNF570, ZNF574, ZSCAN10
Column: 40478_2025_2173_MOESM9_ESM.xlsx-Supplementary_Table_3g-Unnamed_2

Genes (879): ABCG1, ABR, ACAP3, ACTA1, ACTG1, ACTR6, ADAMTS1, ADAMTS13, ADAMTS17, ADAMTS19, ADAMTS5, ADAMTSL3, ADARB2, ADCY1, ADCY8, ADCYAP1, ADGRA2, ADGRG1, ADIRF, ADM, ADM2, ADORA2A, ADPRHL1, ADRA1A, ADRA1D, ADRB1, AGAP3, AJAP1, AJM1, AKAP8, AKNA, AKR1E2, AKT2, ALDH1A2, ALDH1A3, ALKAL2, ALOX12, ALX1, ALX3, ALX4, AMER2, ANKRD27, APBA2, APBB1, AQP1, AQP5, ARHGAP9, ARHGEF7, ASCL2, ASPDH, ATP10A, ATP2B2, ATP8B1, AXIN2, BAHCC1, BAIAP2, BAIAP3, BARHL1, BARHL2, BARX1, BASP1, BCAR1, BCAT1, BEAN1, BEND4, BHLHA9, BHLHE23, BMAL1, BMP2, BMP4, BMP8A, BMP8B, BRINP1, BSX, C17orf107, C1QL1, C1QL2, C1QL3, C1QL4, C2CD4B, C3orf70, C3orf80, CA10, CABIN1, CACNA1A, CACNA1B, CACNA1H, CADM3, CALN1, CAMKK1, CATSPERZ, CAVIN1, CAVIN3, CBLN1, CBLN2, CBLN3, CCDC166, CCDC85A, CCDC88B, CCNA1, CCR10, CD248, CDH11, CDH3, CDH4, CDH7, CDH8, CDKN2A, CDX2, CEBPA, CELF4, CELSR3, CERKL, CFAP77, CGB7, CHAT, CHODL, CHRD, CHRM3, CHRNA4, CHRNB1, CHRNB4, CHSY3, CIMAP1B, CIT, CKM, CLDN7, CLEC14A, CLIC1, CLIC6, CNIH2, CNIH3, CNTNAP1, CNTNAP2, COBL, COL12A1, COL16A1, COL18A1, COL1A2, COL23A1, COL24A1, COL27A1, COL9A2, COL9A3, CORO2B, CPEB1, CPNE7, CPNE8, CPT1C, CPXM1, CRACDL, CRACR2B, CRIP1, CRIP2, CRIPTO, CRYBA2, CRYBG1, CSDC2, CYGB, CYP1B1, CYP26A1, CYP26B1, CYP2E1, DBN1, DBX1, DCHS2, DDN, DENND2A, DIO3, DIP2C, DKK1, DLGAP1, DLX1, DLX2, DLX3, DLX5, DLX6, DMRT1, DMRT2, DMRT3, DMRTA2, DMTN, DNAAF5, DNLZ, DNMT3A, DOC2A, DOC2B, DOK1, DOK4, DOK6, DOK7, DPP10, DPP6, DRD4, DSC3, DSCAML1, DSP, DUSP2, DUSP5, ECEL1, EFCC1, EFNA1, EFNB2, EGR3, EGR4, ELFN2, ELN, EML2, EN1, EN2, EOMES, EP400, EPAS1, EPB41L3, EPB41L4A, EPHA10, EPHA5, EPHA6, EPHX3, ERG, ESAM, ESPN, ESR1, ESRP1, ESRP2, ESRRG, ESYT3, EVA1B, EVA1C, EVX1, FAM110C, FAM163A, FAM43A, FASN, FBLIM1, FBN2, FERD3L, FEZF1, FEZF2, FGF12, FGF3, FGF4, FGF8, FGFR3, FKBP5, FLI1, FLNC, FLT1, FNDC1, FOXA2, FOXB2, FOXC1, FOXC2, FOXD3, FOXE1, FOXE3, FOXF1, FOXF2, FOXG1, FOXH1, FOXI2, FOXK2, FOXL1, FOXL2, FOXL2NB, FOXO3, FOXP2, FOXQ1, FRZB, FSTL4, FUT4, FZD10, FZD5, FZD7, GABRA1, GABRA4, GABRA5, GABRB2, GABRD, GAD2, GALNT17, GALNT6, GALNT9, GALNTL6, GALR1, GAS7, GATA3, GATA4, GATA5, GATA6, GATB, GBX2, GCM2, GDF6, GDF7, GDNF, GFI1, GFRA2, GJB6, GJD3, GLI2, GPER1, GPR146, GPR6, GPT, GRB10, GRB7, GREB1L, GREM1, GRID1, GRIN2A, GRIN2C, GRIN3A, GRM7, GSC, GSC2, GSE1, GSN, GSX2, H1-1, HAND1, HAND2, HCN1, HCN4, HES2, HES3, HHEX, HLX, HMX2, HMX3, HNF1B, HNRNPF, HOXA1, HOXA10, HOXA11, HOXA13, HOXA2, HOXA3, HOXA5, HOXA6, HOXA7, HOXA9, HOXB1, HOXB13, HOXB2, HOXB3, HOXB4, HOXB5, HOXB6, HOXB8, HOXC10, HOXC11, HOXC12, HOXC13, HOXC4, HOXC5, HOXC6, HOXD1, HOXD10, HOXD11, HOXD12, HOXD13, HOXD3, HOXD4, HOXD9, HPSE2, HR, HS3ST2, HS3ST3B1, HSF4, HTR1A, HTR1B, ICAM5, ICOSLG, IFFO1, IFNL4, IGF2, IGF2BP1, IGF2BP2, IGFBP3, IGFBPL1, IGSF9B, IHH, IL17RC, IL17REL, INSYN2A, IRF4, IRF7, IRX2, IRX3, IRX4, IRX5, ISL1, ISL2, ISLR2, ITGA4, ITGA9, ITPR3, ITPRIPL2, JAG2, JPH1, JPH3, JPH4, KAZALD1, KCNA4, KCNC1, KCNG3, KCNH3, KCNIP2, KCNJ12, KCNK13, KCNK9, KCNQ2, KCNQ3, KCNQ5, KCNS3, KCNV1, KCTD1, KCTD11, KCTD8, KDM2B, KHNYN, KIAA1217, KIF12, KL, KLF11, KLF2, KLF4, KLHL29, L1TD1, LAMP5, LARGE2, LBH, LBX1, LBX2, LFNG, LHX1, LHX2, LHX5, LHX6, LHX8, LHX9, LIME1, LIN28A, LINGO2, LMX1A, LMX1B, LOXL1, LPAR1, LPAR3, LRBA, LRCOL1, LRFN5, LRIG1, LRRC10B, LRRC3B, LRRC4, LRRK1, LRTM2, LSR, LTBP2, LTK, LVRN, MAB21L2, MAFA, MAFB, MAFK, MAGI2, MAL, MAP3K14, MAP3K21, MARCHF11, MARVELD3, MATN3, MBP, MCC, MCF2L, MCHR1, MCOLN3, MDFI, MED16, MEF2D, MEIS1, MEOX1, MEOX2, MFAP2, MGARP, MINAR1, MKLN1, MLNR, MMP15, MN1, MNX1, MOB2, MOCOS, MSC, MSX2, MT1G, MT1H, MTA3, MTCL2, MYADM, MYO15B, MYOD1, MYRIP, NALF1, NAPRT, NAT16, NAV1, NBEA, NDRG4, NECTIN3, NEFH, NEFL, NEFM, NEUROD1, NEUROG1, NEUROG3, NFAM1, NFIX, NGEF, NHERF1, NHLRC4, NID1, NKAIN4, NKX1-2, NKX2-1, NKX2-3, NKX2-4, NKX2-5, NKX2-6, NKX2-8, NKX3-1, NKX3-2, NKX6-1, NKX6-2, NODAL, NOS1, NOTO, NOTUM, NPAS2, NPBWR1, NPR1, NPR3, NPTX1, NPY, NR2E1, NR2F6, NR4A2, NR5A2, NRG1, NRG3, NRN1, NRXN1, NTF3, NTSR1, NWD2, OLIG3, ONECUT2, OSBPL9, OSR1, OSR2, OTOP1, OTOP2, OTP, OTX2, OVOL1, OVOL2, P2RX2, PACSIN3, PAX1, PAX2, PAX3, PAX5, PAX6, PAX7, PAX8, PAX9, PCBP3, PCDH17, PCDH7, PCDH8, PCDHA1, PCDHA12, PCDHA13, PCDHA3, PCDHA5, PCDHA6, PCDHA7, PCDHA8, PCDHB15, PCDHB2, PCDHB6, PCDHGA11, PCDHGA12, PCDHGA5, PCDHGA6, PCDHGA7, PCDHGA8, PCDHGB3, PCDHGB4, PCDHGB5, PCDHGB6, PCDHGB7, PCDHGC4, PCSK9, PDE3A, PDGFA, PDGFB, PDGFRA, PDLIM2, PDX1, PEAR1, PENK, PFKP, PGBD5, PGF, PHLDA2, PHOX2A, PHOX2B, PHYHD1, PIEZO2, PIGQ, PIGZ, PIK3R1, PISD, PITX1, PIWIL4, PKDCC, PLA2G6, PLEC, PLEKHA6, PLEKHF1, PLEKHG5, PLLP, PLPP2, PLXDC2, PLXND1, PNMA8B, PNPLA2, PODN, PODXL, POR, POU3F1, POU4F3, PPM1N, PPP1R1B, PPP1R3G, PRAC1, PRAC2, PRCD, PRDM12, PRDM13, PRDM14, PRDM16, PRKCH, PRKCZ, PRPH, PRR5L, PRRX2, PSD, PTF1A, PTGDR, PTGDS, PTGER4, PTK2B, PTMS, PTPRN2, PTTG1IP, PXDC1, PYDC1, RAB26, RALYL, RAP1GAP, RAPGEF1, RARG, RASEF, RASIP1, RBFOX1, RCN1, REXO1, RGMA, RGS12, RGS9BP, RHOD, RHPN2, RIMS2, RIN1, RIPK4, RNF207, RNF225, RNF44, ROBO3, ROR2, RPP25, RPRM, RRBP1, RTN2, RTP5, RUNX1, RUNX3, RXFP3, RYR2, SACK1B, SACK1E, SATB2, SDK1, SECTM1, SEMA3B, SEMA4C, SEMA5B, SEPTIN10, SEPTIN9, SFMBT2, SFRP1, SHE, SHH, SHISA2, SHISA3, SHISA6, SHISA8, SIM1, SIM2, SIX2, SIX3, SIX6, SKAP2, SKOR2, SLC10A4, SLC16A11, SLC16A12, SLC16A3, SLC16A8, SLC18A3, SLC19A1, SLC25A10, SLC25A25, SLC30A3, SLC32A1, SLC4A11, SLC4A8, SLC6A15, SLC6A3, SLC6A4, SLC6A5, SLFN12L, SOCS1, SORCS3, SOWAHA, SOWAHC, SOX14, SOX17, SOX18, SOX7, SP5, SP6, SPINT1, SPNS2, SPOCK2, SPOCK3, SPTBN1, SRCIN1, SRD5A2, SSC5D, SSTR1, ST8SIA4, ST8SIA5, STK3, STUM, SYNJ2, SYNM, SYT10, SYT15, SYT6, TAC1, TAFA4, TAL1, TBC1D16, TBC1D9B, TBX1, TBX15, TBX18, TBX2, TBX20, TBX3, TBX4, TBX5, TBXT, TCEA3, TCF15, TCF24, TCF7, TDRD10, TENM3, TENT5A, TFAP2A, TFAP2C, TFAP2D, THBD, TJP2, TLE1, TLE5, TLL1, TLX1, TLX2, TLX3, TMEM121B, TMEM132C, TMEM132D, TMEM132E, TMEM176A, TMEM176B, TMEM200B, TMEM37, TNK2, TOR4A, TOX2, TP73, TPBG, TPBGL, TPCN1, TRADD, TRH, TRHDE, TRIL, TRIM58, TRIM71, TRIML2, TRIP6, TRPC6, TUBB6, TWIST1, TWIST2, TYMP, UAP1L1, UBE2QL1, ULBP1, UNCX, USH1G, VENTX, VGLL4, VIPR1, VIPR2, VMO1, VSIG2, VSTM2B, VSX1, VWA1, VWC2, WDR97, WFIKKN1, WNK4, WNT1, WNT10A, WNT10B, WNT2, WNT2B, WNT3, WNT3A, WNT5A, WNT6, WNT7B, WNT9A, WT1, XKR4, ZBTB18, ZBTB42, ZBTB46, ZFP42, ZFP64, ZFYVE28, ZIC4, ZIC5, ZMIZ1, ZNF574, ZNF703, ZNF710, ZNF732, ZSCAN10
Column: 40478_2025_2173_MOESM9_ESM.xlsx-Supplementary_Table_3g-Unnamed_3

Genes (804): ABAT, ABR, ACAA1, ACAP3, ACP4, ACSM2A, ACSS3, ACTBL2, ACTG1, ADAMTSL2, ADCY4, ADGRA2, ADGRF1, ADGRF5, ADGRG1, ADIRF, ADM2, ADORA2A, ADPRHL1, ADRA1A, ADSS1, AEBP1, AGAP3, AIF1L, AKAP8, AKNA, AKT2, ALOX12, AMH, AMZ1, ANGPTL2, ANK1, ANKRD11, ANKRD30B, ANKRD33B, ANKRD53, ANKRD6, ANKRD63, ANKRD65, ANO9, AOC1, AOPEP, AP5B1, APBA2, APBB1, APBB2, AQP1, AQP5, ARHGAP23, ARHGAP44, ARHGDIA, ARHGEF17, ARHGEF40, ARHGEF7, ARTN, ASPDH, ASS1, ATP1A2, ATP2B2, ATXN7L1, BACE2, BAIAP2, BAIAP3, BCAR1, BCAT1, BCL6B, BCL9L, BHLHA9, BIN1, BNC2, C14orf180, C15orf62, C16orf86, C17orf107, C1QL4, C6orf132, CA14, CABP1, CABP4, CACNA1A, CACNA1E, CACNA1H, CALHM2, CAMKK1, CARD9, CATSPERZ, CAVIN3, CBLN3, CBX4, CBX8, CCDC85C, CCDC88B, CCDC88C, CCNA1, CCT8L2, CD151, CD248, CD7, CDC14C, CDH12, CDH3, CDH4, CDHR5, CDK2AP1, CDKN2A, CEBPA, CGB7, CGB8, CHD7, CHRD, CHRNB1, CHRNB4, CHST14, CIRBP, CIZ1, CKM, CLDN19, CLDN6, CLDN7, CLDN9, CLIC3, CLIC5, CLNK, CLRN3, CLU, CNR1, CNTNAP1, COCH, COL16A1, COL18A1, COL24A1, COL6A1, COL6A3, COL9A2, COL9A3, COLEC11, COQ8A, CORO6, COXFA4L2, CPNE7, CPT1C, CRABP2, CRACR2B, CRB2, CRIP1, CRP, CRTAC1, CRTC1, CST1, CST2, CST4, CST5, CTAGE1, CTDSP1, CXXC5, CYB561, CYB5R3, CYBA, CYGB, CYP11B1, CYP11B2, CYP26C1, CYP27B1, CYP2B6, CYP2W1, DAAM2, DAB2IP, DAO, DBN1, DDB2, DDC, DDN, DDR1, DEFA4, DHRS3, DHRS4, DHRS4L2, DHX34, DIP2C, DIPK1B, DLX1, DLX2, DMTN, DNAAF5, DNAH9, DNAJC22, DNASE1L2, DNLZ, DOC2A, DOK1, DOK7, DPP7, DPPA2, DRAXIN, DRD4, DRD5, DUSP2, DUSP22, EDN2, EFEMP2, EFNA1, ELN, EML1, ENG, ENKD1, ENTPD2, EP400, EPB41L4B, EPHX3, EPOR, EPS8L2, ERG, ESPNL, ESRP2, ESRRG, EVA1B, FADS1, FADS2, FAM107A, FAM13A, FAM170B, FAM174C, FAM181A, FBLIM1, FBP1, FBXL16, FBXO27, FCAMR, FCRL1, FCRL3, FFAR2, FGF19, FGFR2, FLNC, FMNL1, FNDC11, FOXF2, FOXH1, FOXJ1, FRAT1, FRMPD2, FRZB, FSCN2, FUT4, FZD2, FZD5, GAD2, GAL, GALNT3, GALNT9, GALR3, GAREM2, GATB, GC, GCNT1, GCNT2, GCSAML, GDF7, GFAP, GGN, GGT5, GGTLC1, GIMAP7, GJC2, GLI2, GLTPD2, GPER1, GPR146, GPR152, GPR3, GPRC5C, GPT, GPX7, GRAMD1B, GRB10, GRB7, GSE1, GSN, GSX2, GUCY2D, H1-0, H1-1, H1-3, H2AC16, H2BC10, H2BC18, H3C11, H3C12, H3C6, H3C8, H4C13, H4C6, HAAO, HCN2, HDAC10, HELZ2, HES5, HES6, HHEX, HIC1, HIVEP3, HNF4G, HNRNPF, HPDL, HPN, HRAS, HRCT1, HS3ST6, HSF4, HSPA2, HSPB8, IDUA, IFFO1, IFITM1, IFNL4, IGSF5, IHH, IKZF1, IL11, IL16, IL17RC, IL17REL, IL19, IRF7, ISX, ITPKA, ITPR1, KATNIP, KAZALD1, KAZN, KCNA3, KCNH2, KCNH3, KCNIP2, KCNJ12, KCNK4, KCNQ3, KCNQ4, KCP, KCTD1, KCTD13, KDELR3, KDM2B, KDM4B, KHNYN, KIAA1614, KIF1A, KIF2B, KIF5C, KLF11, KLHDC7A, KLHDC7B, KMT2B, KREMEN1, KRT1, KRT36, KRT38, KRT7, KRT73, KRT82, KRTAP17-1, KRTAP19-5, KRTAP4-5, KRTAP6-2, L1TD1, LAIR2, LAMA5, LAMB3, LARGE2, LBX2, LCN10, LCN8, LDLRAD4, LEFTY2, LFNG, LGALS3BP, LILRA1, LILRA2, LILRB1, LIMD2, LIME1, LINGO3, LLGL2, LMF1, LMO7, LMTK1, LOXL1, LOXL3, LRCOL1, LRIG1, LRRC1, LRRC14B, LRRC30, LRRC56, LRSAM1, LRTM2, LSP1, LTBP1, LTBP4, LTC4S, LTK, LVRN, MACF1, MAD2L2, MADCAM1, MAEA, MAN1B1, MAP1A, MAP1B, MAP3K14, MAPK11, MCHR1, MDFI, MED16, MEF2D, MEIS1, MELTF, MEOX1, METRN, MFAP2, MFAP4, MLNR, MMD2, MMP15, MMP2, MMP26, MOB2, MOB3C, MOCOS, MOCS1, MOGAT3, MOV10L1, MRGPRF, MROH6, MT1E, MT1G, MT1H, MT1HL1, MT3, MTARC1, MTCL2, MTUS2, MUC6, MVB12B, MX2, MXRA8, MYBBP1A, MYD88, MYO15B, MYO16, MYO18A, MYO1C, MYOCD, MYSM1, NAA11, NAGS, NBEA, NBL1, NBPF12, NCS1, NDRG1, NDRG2, NES, NEU4, NEUROG2, NFAM1, NFIX, NGEF, NHLRC4, NHSL1, NIBAN2, NKAIN4, NKX2-8, NNAT, NOL3, NOTCH1, NOTUM, NOXO1, NPEPL1, NPM2, NPR2, NPW, NR4A2, NSD1, NSMF, NTF3, NTN3, NUMBL, OPLAH, OR10H5, OR51I2, OR6K2, OR6M1, OR8B4, OR8B8, ORAI2, OTX2, OXT, OXTR, PACS2, PAK6, PARVB, PAX5, PAX6, PCBP3, PCDHGA10, PCDHGA11, PCDHGA12, PCDHGA8, PCDHGB4, PCDHGB6, PCDHGC3, PCDHGC4, PCDHGC5, PCOLCE, PCSK9, PDE4A, PDE4D, PDGFB, PDGFRA, PDLIM4, PDXK, PDZD2, PEPD, PFN1, PFN3, PGAP6, PGK2, PGLYRP3, PHACTR3, PHF19, PHOX2A, PHYHD1, PIGQ, PIGR, PIGZ, PIP5KL1, PISD, PIWIL1, PIWIL4, PKN1, PLA2G6, PLCB4, PLEC, PLEKHA2, PLEKHF1, PLEKHG5, PLK5, PLXNA2, PLXNB2, PNMA8B, PNMT, PNPLA2, PODN, POR, POU5F1B, PPFIBP2, PPP1R12C, PPP1R1B, PPP1R3G, PPP2R1B, PPP2R2C, PRAMEF12, PRCD, PREX1, PRKAG2, PRKCQ, PRLR, PROB1, PROCA1, PRPH, PRR35, PRRX2, PRSS33, PRSS36, PRTG, PRXL2A, PSG1, PSG11, PSG7, PSG8, PTCH1, PTGDS, PTK2B, PTRH1, PTTG1IP, PUF60, PVALEF, PWWP2B, PWWP3A, PYY, QRFP, RAB11FIP3, RAB26, RABL6, RADIL, RALGDS, RARRES2, RASA3, RASD1, RASGEF1C, RASIP1, RASL10A, RASSF3, RBFOX1, RBM38, RBM46, RBM47, RCOR2, REC8, RERE, REXO1, RFPL2, RGL3, RGMA, RGS11, RGS12, RGS14, RGS3, RHBDL1, RHEB, RHOD, RIN1, RIPOR1, RIPPLY3, RNASE12, RNF112, RNF135, RNF207, RNF216, RNF44, RPP25, RPS7, RRBP1, RSPH6A, RTKN, RTN4R, RTP5, RUNX1, RXRA, S100A8, S100A9, SACK1E, SBNO2, SCAND3, SCGB3A1, SCT, SDK1, SECTM1, SEMA3B, SEMA4C, SEMA5B, SEMA6C, SEPTIN9, SERPINA1, SERPINA10, SERPINB9, SH3BP1, SHANK2, SHISA5, SHISA6, SIGLEC12, SIGLEC6, SIX2, SIX3, SLA, SLC13A5, SLC16A11, SLC16A3, SLC16A8, SLC19A1, SLC1A7, SLC25A10, SLC29A1, SLC2A9, SLC34A2, SLC43A2, SLC49A3, SLC4A11, SLC6A4, SLC6A9, SMAD3, SMIM24, SNAI1, SORBS3, SOWAHC, SOX10, SOX8, SP5, SPATA32, SPMIP6, SPNS2, SPOCK2, SPON2, SPRY4, SSBP2, SSH3, SSTR4, ST8SIA4, STK25, SULF1, SUN2, SUN3, SYK, SYNGR3, SYNJ2, SYNPO, TACSTD2, TAPBPL, TAS2R41, TBC1D16, TBC1D24, TBC1D9B, TBL3, TBR1, TBX1, TBXA2R, TCAP, TCEA2, TCEA3, TCF4, TCF7, TEF, TEKT5, TENT5A, TESMIN, TFAP2A, TGFBI, TGIF1, THTPA, TIGD3, TLE3, TLE5, TMC6, TMEM176B, TMEM190, TMEM200B, TMEM200C, TMEM233, TMEM238, TMEM273, TMEM37, TMT1A, TNFRSF12A, TNFRSF18, TNFSF8, TNK2, TNN, TNS2, TNS3, TNXB, TOLLIP, TOR4A, TPCN1, TPPP3, TRIL, TRIM22, TRIM34, TRIM47, TRIM6, TRPC7, TRPV5, TTLL10, TTYH2, TUBA1C, UBE2I, UBXN6, UCP1, UGT3A1, UNC5D, UQCC4, VAX1, VMO1, VSTM2L, VWA1, VWC2, WDFY4, WFIKKN1, WFIKKN2, WNT1, WNT10A, WNT10B, WNT11, WNT3, WNT5B, WNT7B, WSCD2, XXYLT1, YBX2, ZBED2, ZBP1, ZBTB18, ZBTB42, ZC2HC1C, ZCCHC24, ZFP42, ZIC4, ZMYM5, ZNF423, ZNF580, ZNF581, ZNF662, ZNF763, ZSCAN10
Column: 40478_2025_2173_MOESM9_ESM.xlsx-Supplementary_Table_3g-Unnamed_4

Paper: PMC12821819 (part 3 of 6)
